Source: Rummagene, which extracts columns of genes from supplementary tables. Genes are given as human symbols even where the study used another organism, and not in the table's order.

Genes (509): ADNP, AEBP1, AEBP2, AKAP8, AKNA, ALX1, ANHX, ARGFX, ARID3A, ARID3B, ARID5B, ARX, ASCL2, ATF1, ATF3, ATF4, ATF5, ATF6, BARX1, BATF, BATF2, BATF3, BAZ2A, BAZ2B, BCL11A, BHLHE40, BRF2, CAMTA1, CARF, CDX1, CDX2, CEBPA, CEBPB, CEBPD, CEBPZ, CENPA, CENPS, CENPT, CENPX, CHCHD3, CPEB1, CREB3, CREB3L1, CREB3L2, CREBL2, CREBZF, CREM, CSRNP1, CTCFL, CXXC1, CXXC5, DBP, DDIT3, DLX3, DLX4, DLX5, DLX6, DMRT1, DMRTB1, DNMT1, DOT1L, DPF1, DPF3, DPRX, DR1, DRAP1, DUXA, E2F4, E2F5, E2F8, E4F1, EEA1, EGR1, ELF1, ELF3, ELF4, ELK3, EN1, EPAS1, ERF, ESRRA, ESRRB, ESRRG, ETS1, ETV1, ETV3, ETV4, FIGLA, FOS, FOSB, FOSL1, FOSL2, FOXA2, FOXA3, FOXD3, FOXH1, FOXI3, FOXK1, FOXK2, FOXM1, FOXN3, FOXO1, FOXP1, FOXR1, GABPA, GATA2, GATA3, GATA4, GATA6, GATAD2A, GBX2, GCM1, GLYR1, GPBP1, GPBP1L1, GRHL1, GRHL2, GRHL3, GSC, GTF2B, GTF2I, GTF2IRD2, GTF2IRD2B, GTF3A, HAND1, HES2, HEY1, HEY2, HIC2, HIF1A, HMG20B, HMGA1, HMGA2, HMGN3, HNF1B, HNF4A, HOXB1, HOXB2, HOXB7, HOXC10, HOXC9, HSF1, IRF3, IRF8, IRX2, IRX3, IRX4, IRX5, ISL2, JAZF1, JDP2, JRKL, JUN, JUNB, KAT7, KCMF1, KDM2A, KDM5B, KLF11, KLF12, KLF16, KLF17, KLF3, KLF4, KLF5, KLF6, KLF7, KLF8, KLF9, KMT2B, LCOR, LEUTX, LHX1, LHX2, LIN28B, MAFF, MAX, MAZ, MBD1, MBD3, MBNL2, MEIS2, MGA, MLXIP, MSX2, MTERF1, MTERF4, MTF1, MTF2, MXD1, MXI1, MYBL2, MYC, MYCL, MYCN, MYSM1, MYT1, NACC2, NANOG, NANOGNB, NANOGP8, NCOA1, NCOA3, NFAT5, NFE2L1, NFE2L2, NFE2L3, NFIL3, NFKB1, NFKB2, NFX1, NFYB, NFYC, NKRF, NKX1-2, NKX2-5, NME2, NOTO, NR1H2, NR2C1, NR2E1, NR2F2, NR2F6, NR3C2, NR4A1, NR4A2, NR5A2, NR6A1, OSR2, OTX1, OTX2, OVOL1, OVOL2, PA2G4, PAX9, PBX1, PBX3, PBX4, PCGF2, PCGF6, PEG3, PIN1, PITX1, PITX2, PLSCR1, POU5F1, PPARD, PPARG, PRDM1, PRDM14, PRDM5, PREB, PURB, RBAK, RBPJL, RELA, REST, REXO4, RHOXF2, RREB1, RUNX1, RXRA, SAFB, SAFB2, SALL1, SALL2, SALL4, SATB1, SATB2, SKIL, SMAD5, SNAI1, SNAPC2, SOHLH2, SOX11, SOX12, SOX13, SOX15, SOX17, SOX2, SOX30, SOX4, SOX9, SP1, SP5, SP6, SP8, SPEN, SPIC, SRCAP, SREBF1, SREBF2, STAT3, STAT6, TBP, TBPL1, TBX3, TCF12, TCF24, TCF4, TCF7L1, TCF7L2, TEAD1, TEAD3, TEAD4, TERF1, TET1, TET2, TET3, TFAP2A, TFAP2C, TFCP2L1, TFDP2, TFE3, TFEB, TGIF1, THAP1, THAP4, THAP6, THAP7, THRB, THYN1, TIGD2, TIGD7, TOPORS, TP63, TPRX1, TRERF1, TSC22D1, TTF1, TWIST1, USF1, USF2, USF3, VENTX, XBP1, YBX1, YBX3, YY1, ZBTB10, ZBTB11, ZBTB2, ZBTB21, ZBTB37, ZBTB40, ZBTB7B, ZBTB8A, ZC3H8, ZFAT, ZFHX3, ZFP42, ZFP57, ZFP62, ZFP64, ZFP91, ZFPM2, ZGPAT, ZHX1, ZIC3, ZIK1, ZIM2, ZIM3, ZKSCAN4, ZNF100, ZNF101, ZNF121, ZNF132, ZNF134, ZNF138, ZNF142, ZNF146, ZNF157, ZNF165, ZNF174, ZNF19, ZNF200, ZNF207, ZNF212, ZNF215, ZNF217, ZNF22, ZNF226, ZNF23, ZNF232, ZNF24, ZNF256, ZNF267, ZNF268, ZNF273, ZNF277, ZNF28, ZNF280A, ZNF280B, ZNF281, ZNF292, ZNF296, ZNF30, ZNF304, ZNF311, ZNF318, ZNF324, ZNF329, ZNF331, ZNF335, ZNF343, ZNF350, ZNF354A, ZNF354B, ZNF384, ZNF385A, ZNF394, ZNF398, ZNF408, ZNF416, ZNF423, ZNF436, ZNF439, ZNF440, ZNF444, ZNF451, ZNF462, ZNF468, ZNF473, ZNF479, ZNF483, ZNF486, ZNF487, ZNF492, ZNF496, ZNF502, ZNF518A, ZNF526, ZNF528, ZNF530, ZNF534, ZNF541, ZNF549, ZNF552, ZNF557, ZNF561, ZNF565, ZNF566, ZNF57, ZNF574, ZNF576, ZNF578, ZNF580, ZNF581, ZNF584, ZNF586, ZNF587B, ZNF589, ZNF592, ZNF595, ZNF597, ZNF600, ZNF610, ZNF611, ZNF614, ZNF616, ZNF626, ZNF639, ZNF644, ZNF649, ZNF655, ZNF668, ZNF669, ZNF670, ZNF675, ZNF677, ZNF679, ZNF684, ZNF687, ZNF689, ZNF69, ZNF703, ZNF704, ZNF706, ZNF708, ZNF714, ZNF716, ZNF728, ZNF729, ZNF732, ZNF735, ZNF749, ZNF750, ZNF765, ZNF766, ZNF778, ZNF814, ZNF816, ZNF829, ZNF830, ZNF845, ZNF850, ZNF875, ZNF878, ZNF880, ZNF883, ZNF891, ZNF90, ZNF92, ZNF98, ZSCAN10, ZSCAN4, ZSCAN5A, ZSCAN5B, ZSCAN5C
Column: 41592_2024_2493_MOESM4_ESM.xls-temp_human_main_traj_tsv-gene

Genes (5): C2, C3, C4A, C5, C6
Column: 41592_2024_2493_MOESM4_ESM.xls-temp_human_main_traj_tsv-cluster

Genes (1929): AARS2, ABCA7, ABCB5, ABCG2, ABRACL, ACADS, ACAN, ACOX2, ACP3, ACSS3, ACTC1, ACTL7B, ACTL8, ACVRL1, ACY3, ADA2, ADAD1, ADAM12, ADAM15, ADAM28, ADAM8, ADAMTS16, ADAMTS20, ADAP2, ADCK1, ADCK2, ADD2, ADD3, ADGB, ADIPOR1, ADORA2B, ADRA2B, ADRB2, ADSL, ADTRP, AFAP1L1, AFP, AGR3, AGT, AGTRAP, AHSG, AHSP, AICDA, AIF1, AIF1L, AIFM2, AK4, AK8, AKAP14, AKAP8L, AKR1C1, AKR1D1, ALAS2, ALDH1A1, ALDH3B1, ALDH3B2, ALDH6A1, ALDOA, ALDOC, ALK, ALOX5, ALOXE3, ALPL, ALPP, AMBN, AMIGO2, AMN, AMZ1, ANAPC11, ANAPC5, ANGPT4, ANGPTL2, ANGPTL4, ANGPTL6, ANGPTL8, ANKRD1, ANKRD24, ANKRD34C, ANKRD53, ANKRD55, ANKRD66, ANXA2, ANXA6, AOX1, APLF, APLNR, APOA1, APOA2, APOA4, APOB, APOBEC3B, APOBEC3C, APOBEC3D, APOBR, APOC1, APOC2, APOE, APOL6, APOM, AQP1, AQP2, AQP3, ARF5, ARFGEF2, ARGFX, ARHGAP31, ARHGAP8, ARHGDIB, ARHGEF15, ARHGEF33, ARL2, ARL3, ARLN, ARMC3, ART4, ASB2, ASCL2, ASGR2, ASH2L, ASIC1, ASPDH, ASRGL1, ATOH8, ATP10D, ATP13A5, ATP1B1, ATP2B3, ATP5IF1, ATP5MC2, ATP5ME, ATP5PD, ATP5PO, ATP6V0A4, ATP6V1B1, ATP6V1C2, ATPAF1, ATRAID, AVP, B2M, B3GNT3, B4GALT4, BACE2, BAIAP2L2, BAMBI, BANF1, BARD1, BASP1, BCAP31, BCHE, BCKDHA, BCKDK, BCL2, BCL2L15, BCL7C, BDKRB2, BEAN1, BECN2, BEND4, BEX2, BEX3, BHLHE41, BHMT, BID, BLK, BLVRB, BMP15, BMP2, BMP4, BMP5, BMPER, BNIP3, BNIPL, BOC, BPNT2, BRD3, BST2, BTF3L4, BTN1A1, BTNL3, C10orf120, C11orf21, C11orf97, C19orf33, C19orf81, C19orf85, C1QB, C1QC, C1QTNF1, C1QTNF9, C1R, C1orf141, C1orf162, C1orf87, C20orf141, C20orf96, C2CD4C, C3orf85, C4A, C4BPB, C4orf50, C6orf118, C6orf132, C7orf57, C8A, C8B, CA12, CA4, CABCOCO1, CACNA2D2, CACNA2D4, CACNG4, CADM1, CALCR, CALCRL, CALD1, CALHM2, CALM2, CAMK2D, CAMKV, CAMTA1, CAPN14, CAPN6, CAPN9, CAPSL, CARD6, CASP4, CAT, CAV1, CAV2, CAVIN1, CAVIN2, CBFA2T2, CBLN1, CBLN4, CBX7, CCDC13, CCDC160, CCDC177, CCL15, CCL24, CCL3, CCL3L1, CCL4, CCL4L2, CCN4, CCND2, CCNDBP1, CCR1, CCR7, CCR8, CCSER1, CD1C, CD22, CD248, CD276, CD300A, CD300C, CD300LF, CD320, CD34, CD53, CD74, CD79B, CD8B2, CD93, CD99, CDC27, CDC34, CDC42EP5, CDCA7L, CDH11, CDH12, CDH17, CDH2, CDH5, CDH6, CDHR1, CDK14, CDK15, CDK5RAP3, CDX4, CEACAM1, CEACAM6, CEBPA, CEBPD, CELA2A, CELA3A, CELA3B, CENPU, CENPX, CEP126, CERS6, CFAP107, CFAP126, CFAP144, CFAP161, CFAP206, CFAP276, CFAP299, CFAP300, CFAP43, CFAP45, CFAP52, CFAP53, CFAP65, CFAP77, CFAP90, CFAP95, CFC1, CFC1B, CFI, CFP, CGA, CGB1, CGB2, CGB3, CGB5, CGB7, CGB8, CGNL1, CHCHD2, CHIC2, CHRD, CHRM5, CHST11, CHST12, CHST13, CHST3, CHST8, CHST9, CIB1, CIBAR2, CIDEB, CIMAP3, CIMIP1, CIMIP2C, CIMIP5, CIMIP6, CIROP, CIROZ, CKB, CKS1B, CKS2, CLC, CLDN10, CLDN11, CLDN19, CLDN4, CLDN6, CLEC10A, CLEC17A, CLEC1A, CLEC6A, CLIC1, CLMP, CLVS2, CLXN, CMBL, CMKLR2, CMPK2, CMTM5, CMTM7, CNIH4, CNMD, CNR2, CNTN6, CNTNAP2, COL16A1, COL18A1, COL1A1, COL1A2, COL21A1, COL23A1, COL2A1, COL3A1, COL4A1, COL4A2, COL4A6, COL5A1, COL5A2, COL6A1, COL6A2, COL6A3, COLEC10, COLEC11, COMMD6, COMMD9, COPS9, COPZ2, COQ5, CORO6, COX20, COX6A1, COX7A2, COX7C, COXFA4, COXFA4L2, CPA6, CPE, CPEB1, CPLX4, CPM, CPN1, CPVL, CR1L, CR2, CRABP1, CRABP2, CREB3L1, CREB3L3, CRIPTO, CRISPLD1, CRYBG1, CRYL1, CRYM, CSF2RB, CSH1, CSH2, CSPG5, CSRP2, CST1, CST3, CST4, CT47B1, CTHRC1, CTNND1, CTRB2, CTSE, CUBN, CXCL12, CXCL2, CXCR6, CYB5A, CYBA, CYGB, CYP1B1, CYP21A2, CYP26A1, CYP27A1, CYP2F1, CYP2S1, CYP4B1, CYP4X1, CYS1, DAB2, DACT2, DAPP1, DBH, DBI, DCDC1, DCDC2C, DCLK1, DCN, DCT, DCTN3, DCXR, DDC, DDR2, DDT, DDX60, DDX60L, DEFA6, DEFB119, DENND1B, DENND2C, DGCR6L, DHRS3, DIAPH2, DIO2, DIRAS2, DKK1, DLX3, DLX5, DLX6, DMBT1, DMKN, DMRTA2, DMRTB1, DMTN, DNAAF6, DNAH2, DNAH5, DNAH6, DNAI2, DNAI3, DNAJC19, DNAJC22, DNAJC8, DNAJC9, DND1, DNMT3L, DNTT, DOCK5, DOCK6, DOK6, DPEP1, DPEP2, DPEP2NB, DPF1, DPH6, DPP4, DPPA4, DPRX, DPY30, DPYS, DRAXIN, DRC1, DRC2, DRG1, DSEL, DST, DTX3L, DUSP4, DUSP8, DUSP9, DUXA, DUXB, DYDC2, DYNAP, DYNC1I1, DYNLRB2, DYNLT1, DYNLT3, DYNLT5, DYSF, EAPP, EBI3, ECSCR, EDNRA, EFCAB12, EFEMP2, EFNA1, EFR3B, EGFL8, EGFLAM, EHD4, EIF1AY, EIF2AK1, EIF3B, EIF4EBP1, EIF5A, ELANE, ELAVL4, ELL3, ELMOD1, ELOA2, ELOB, EMP3, ENC1, ENKUR, ENPEP, ENTHD1, ENTPD6, ENY2, EPB41, EPB42, EPHA4, EPHA7, EPHB3, EPN3, EPS8L1, ERCC1, ERMAP, ERP27, ERVV-1, ETHE1, ETNPPL, ETV1, ETV4, EVI5L, EXT1, EYA2, EZR, F10, F11, F13A1, F2, F7, F9, FABP1, FABP3, FABP5, FAM114A1, FAM124A, FAM131C, FAM133B, FAM162A, FAM162B, FAM163A, FAM163B, FAM168A, FAM43A, FAM47E, FAM81B, FAM89A, FAM9A, FANCA, FAP, FASN, FAT2, FBLN1, FBP1, FBXO17, FBXO6, FBXO7, FBXW12, FCER1G, FCGR2A, FDPS, FECH, FERMT3, FGA, FGB, FGF1, FGF10, FGF14, FGF2, FGF3, FGF4, FGFR1, FGFR4, FGG, FHL5, FIBIN, FIGLA, FKBP11, FKBP3, FKBP6, FLI1, FLRT2, FLRT3, FLT4, FMO5, FN1, FNDC4, FNIP2, FOLR1, FOLR3, FOS, FOXA2, FOXA3, FOXF1, FREM1, FRG2, FRG2B, FRG2C, FRMPD1, FRMPD2, FRZB, FST, FSTL3, FUCA1, FUNDC2, FUT3, FUT5, FXYD6, FXYD7, FZD2, FZD7, G0S2, GAB3, GABRB3, GABRE, GABRP, GABRR3, GADD45A, GADD45GIP1, GAL3ST1, GALK1, GALNT10, GALNT15, GALNT9, GALNTL5, GAMT, GASK1B, GATA1, GATA2, GATA3, GATA4, GBP1, GBP2, GBP3, GBP4, GBX1, GCDH, GCH1, GCKR, GCLC, GCOM1, GDF3, GDPD2, GEM, GFI1B, GH2, GHRHR, GIP, GJA5, GJB1, GLDN, GLI2, GLTPD2, GLYATL3, GM2A, GMFG, GNG11, GNG12, GNG2, GNRH2, GOLGA8H, GOLGA8N, GP1BB, GP2, GP9, GPAT3, GPC3, GPC4, GPM6B, GPR108, GPR119, GPR150, GPR161, GPR17, GPR171, GPR176, GPR19, GPR32, GPR39, GPR75-ASB3, GPR78, GPRC5A, GPRC5B, GPRC5C, GPX2, GREB1L, GRM5, GSDME, GSTA1, GSTA2, GSTM3, GSTO1, GSTP1, GTF2IRD2, GTSF1, GTSF1L, GUCA2A, GUCY1A1, GYPA, GYPB, GYPE, H1-10, H2AZ2, H3-3A, H3C10, H4C11, H4C3, HAAO, HACD4, HAND2, HAPLN1, HAPLN3, HAVCR1, HBA1, HBA2, HBE1, HBG1, HBG2, HBM, HBQ1, HBZ, HCK, HCST, HDC, HDDC3, HEBP2, HEG1, HELZ2, HEMGN, HEPH, HES4, HGD, HHEX, HHIP, HHLA1, HIC2, HKDC1, HLA-F, HLA-G, HMBS, HMGB1, HMGB2, HMGCS2, HMGN1, HMGN2, HMGN3, HNF1B, HNMT, HNRNPCL3, HNRNPCL4, HOATZ, HOMER1, HOMER3, HOXB1, HOXB5, HOXB7, HOXC8, HPN, HPX, HS3ST3B1, HSBP1, HSD17B2, HSP90B1, HSPA2, HSPB7, HSPE1, HTR3E, HTR5A, HTRA1, HTRA4, IARS1, ICAM2, ICAM4, ID1, ID3, ID4, IDH2, IDH3G, IFFO2, IFI16, IFI27L2, IFI35, IFIH1, IFIT1, IFIT2, IFIT3, IFITM1, IFITM2, IFITM3, IFT81, IGF1, IGF2, IGFBP3, IGFBP5, IGFBP6, IGSF1, IGSF5, IHH, IL10RA, IL13RA2, IL15, IL17B, IL1R2, IL23R, IL27, IL2RA, IL2RB, IL36RN, IL4, ILK, IMPDH2, INA, INHA, INKA1, INPP5D, INSM1, IQCF5, IRF4, IRF8, IRGM, IRX4, ISG15, ISL1, ISLR, ISM2, ISX, ITGA1, ITGAM, ITGB2, ITIH1, IZUMO1R, JAM3, JDP2, JHY, KANK4, KCNA1, KCNA7, KCNG4, KCNJ12, KCNJ16, KCNJ4, KCNK16, KCNK18, KCNK4, KCTD14, KCTD16, KEL, KHDRBS2, KIAA1958, KIF2B, KIFAP3, KIT, KLF1, KLF17, KLF6, KLF8, KLHL30, KLHL4, KLK11, KLK13, KLK6, KLRF1, KMO, KNCN, KPNB1, KRT19, KRT36, KRT80, KRTAP10-1, KRTAP10-3, KRTAP19-8, KYNU, L1TD1, LAIR2, LAMA1, LAMA4, LAMTOR4, LAPTM4B, LAPTM5, LARGE2, LARP1, LARP6, LASP1, LBH, LBHD2, LCN2, LCP1, LCP2, LDHA, LDHB, LEFTY2, LEUTX, LGALS13, LGALS16, LGALS2, LGALS3BP, LGALS4, LGI1, LGR5, LHB, LHFPL7, LHX2, LIM2, LIMD2, LIN7A, LINGO2, LIPG, LIX1, LMO2, LOX, LOXHD1, LOXL1, LPAR6, LPCAT3, LRG1, LRIG3, LRP2, LRRC10B, LRRC18, LRRC32, LRRC38, LRRC75B, LRRC9, LRRFIP1, LRRIQ1, LSM3, LST1, LTBR, LTC4S, LUM, LURAP1L, LUZP4, LXN, LY6D, LY6G6D, LY6G6F, LY6K, LYL1, LYN, LYPD5, LYPLAL1, LYVE1, LYZ, MAB21L2, MACROH2A2, MAD2L1, MAD2L2, MAF, MAG, MAGEA8, MAGEB10, MAGEB3, MAGEH1, MAGI3, MAMDC2, MAN1C1, MAOB, MAP3K19, MAP4K1, MAP6, MAPK7, MARCKSL1, MARVELD1, MASP1, MBD3L3, MBD3L5, MBNL2, MCOLN3, MDH1, MDK, MEA1, MEF2C, MEP1A, MESD, MESP1, MEST, MFAP2, MFAP4, MFNG, MFSD2A, MGAT3, MIF, MIMS2, MLIP, MLLT11, MLNR, MMP14, MMP19, MMP2, MMP28, MMRN1, MNDA, MOGAT2, MORF4L1, MORN5, MOS, MOSPD3, MOXD1, MPC1L, MPC2, MPL, MPZL2, MRLN, MROH2A, MROH7, MRPL13, MRPL14, MRPL18, MRPL39, MRPL42, MSGN1, MSH6, MSX1, MSX2, MT1F, MT1M, MT1X, MT2A, MTTP, MUL1, MUSTN1, MX1, MYCL, MYL10, MYL3, MYL4, MYL6, MYL7, MYO18B, MYO9A, MYOC, MYOF, NACC2, NANOG, NANOGNB, NBAS, NBPF10, NBPF11, NBPF26, NCF4, NCKAP1L, NCR1, NDNF, NDST4, NDUFA1, NDUFA13, NDUFA6, NDUFAB1, NDUFB3, NDUFB4, NDUFB8, NDUFS4, NDUFS5, NEDD8, NEIL2, NEK6, NELL1, NFE2, NFIL3, NICOL1, NID2, NIPAL2, NKAIN2, NKX2-5, NLRP12, NLRP5, NLRP8, NME1, NME4, NME9, NMU, NOBOX, NODAL, NOG, NOL7, NOP10, NOTUM, NPC1L1, NPFF, NPL, NPR3, NPY, NQO2, NR2E1, NR2F2, NRBP1, NRBP2, NREP, NRG2, NRGN, NRIP3, NRP1, NT5C3B, NT5E, NTF3, NTNG1, NTS, NUCB1, NUDT11, NUDT14, NUP107, NUP93, NXPH1, NXPH2, OAS2, OASL, OCA2, OCIAD2, OCM2, ODAD4, ODAM, OLAH, OLIG1, OLR1, OPALIN, OPHN1, OR14C36, OR1E2, OR2AJ1, OR2AT4, OR2M4, OR2M7, OR2V1, OR51D1, OR51E1, OR52K2, OR7E24, OSCP1, OSTC, OTUB2, P2RX1, P2RY6, P3H2, PAAF1, PABPN1L, PACRG, PADI1, PAEP, PAFAH1B3, PAH, PALLD, PALM, PAMR1, PANK2, PAPSS1, PARK7, PARP1, PARP10, PARP9, PARVG, PAX4, PBX1, PCARE, PCBD1, PCCB, PCDH11Y, PCDH18, PCDHAC1, PCDHB2, PCDHB5, PCDHGA2, PCGF5, PCOLCE, PCSK1N, PCSK2, PDCD1LG2, PDE10A, PDE6H, PDGFA, PDGFB, PDGFRA, PDHB, PDLIM4, PDZK1, PDZRN3, PDZRN4, PEBP4, PECAM1, PERM1, PET100, PF4, PF4V1, PFN1, PGA5, PGK1, PGM1, PGM2, PHC1, PHLDA1, PHYHIP, PHYHIPL, PIERCE2, PIH1D2, PIK3C2G, PIK3CB, PIK3R5, PIM2, PIMREG, PIN1, PINK1, PIPOX, PITX2, PKD1L3, PKIB, PKIG, PKLR, PLA2G12B, PLA2G2A, PLA2G2F, PLAC8, PLAT, PLCB4, PLCH2, PLCL1, PLCZ1, PLD4, PLEK, PLEKHG6, PLEKHG7, PLEKHJ1, PLG, PLK1, PLPPR4, PLPPR5, PLSCR5, PLXNA4, PLXNB3, PMAIP1, PMEPA1, PMP22, PMPCA, PNMA5, PNPT1, PODXL, POLL, PON2, PORCN, POSTN, POU5F1, PPBP, PPDPFL, PPEF1, PPIA, PPIL6, PPM1J, PPP1R14C, PPP1R17, PPP1R1A, PPP1R3C, PPP2R2B, PPT2, PRAMEF1, PRAMEF11, PRAMEF13, PRAMEF14, PRAMEF15, PRAMEF17, PRAMEF18, PRAMEF2, PRAMEF20, PRAMEF25, PRAMEF27, PRAMEF4, PRAMEF6, PRAMEF7, PRAMEF9, PRB2, PRDM1, PRDM11, PRDM14, PRDX2, PRF1, PRKAG2, PRKAR2B, PRKCB, PRKCH, PRKD1, PRL, PRMT2, PROCR, PRODH2, PROM2, PRPH, PRR29, PRR32, PRRT1, PRRT1B, PRRX1, PRSS1, PRSS22, PRSS23, PRSS3, PRSS35, PRSS41, PRTG, PRXL2A, PSCA, PSG1, PSG11, PSG2, PSG3, PSG4, PSG5, PSG6, PSG8, PSG9, PSIP1, PSMA2, PSMA4, PSMB2, PSMB3, PSORS1C1, PSORS1C2, PTCHD1, PTGDS, PTGER3, PTGES, PTGS1, PTGS2, PTN, PTPN13, PTPN5, PTPRC, PTPRE, PTPRH, PTPRZ1, PXDC1, PYGB, R3HDML, RAB11FIP4, RAB32, RADX, RAI2, RALBP1, RALY, RAN, RARRES2, RASD1, RASGEF1A, RASGRF2, RASGRP2, RASGRP3, RASL12, RASSF6, RAX2, RBM44, RBM47, RBM8A, RBP1, RBP2, RBP4, RBP7, RBPJL, RCBTB1, RCC1, RCHY1, RCN2, RCOR3, RCSD1, REEP1, REEP5, REEP6, REG1A, RELN, RET, RETN, RFESD, RFPL1, RFPL2, RFPL3, RFPL4A, RFPL4AL1, RGCC, RGS1, RGS18, RGS4, RGS5, RGS9, RHAG, RHCE, RHD, RHOBTB3, RHOJ, RHOT1, RHOU, RIIAD1, RIPPLY1, RIPPLY2, RIPPLY3, RMDN2, RNASE1, RND2, RND3, RNF128, RNF157, RNF186, RNF214, ROMO1, ROPN1B, ROPN1L, ROS1, RP9, RPA3, RPAIN, RPL17, RPL18A, RPL21, RPL22, RPL26L1, RPL35, RPL36A, RPL39, RPL41, RPL5, RPL7, RPL9, RPRM, RPS10, RPS18, RPS2, RPS27, RPS27A, RPS28, RPS3A, RPS6KA4, RPS7, RRAD, RS1, RSAD2, RSPH1, RSPH4A, RSPO3, RTCB, RXRG, S100A11, S100A14, S100A16, S100A4, S100A6, S100B, S100P, S100Z, S1PR3, SALL1, SALL2, SALL3, SAMD3, SAMD9, SAMM50, SAMSN1, SAP30, SAPCD2, SARAF, SASH3, SAXO4, SCARA3, SCG3, SCNN1A, SCT, SCUBE1, SCUBE2, SDC2, SDK2, SEC16B, SELENBP1, SELENOH, SELENOT, SELP, SEM1, SEMA3C, SEMA3E, SEPHS1, SEPTIN3, SEPTIN7, SERINC3, SERPINA1, SERPINA7, SERPINB12, SERPINB7, SERPIND1, SERPING1, SERTM1, SFRP2, SFTPD, SFXN3, SGCA, SGCZ, SGIP1, SH2D1B, SH2D4A, SH3TC2, SHISA8, SHISAL2B, SHROOM4, SIAE, SINHCAF, SIX3, SKOR1, SKP1, SLA, SLC12A3, SLC16A2, SLC16A9, SLC17A1, SLC1A3, SLC22A3, SLC22A6, SLC22A7, SLC22A8, SLC24A3, SLC25A1, SLC25A15, SLC25A21, SLC25A37, SLC25A39, SLC26A1, SLC27A6, SLC28A2, SLC28A3, SLC29A1, SLC2A10, SLC2A12, SLC30A10, SLC35F6, SLC37A4, SLC38A3, SLC38A4, SLC38A5, SLC39A12, SLC39A5, SLC41A2, SLC44A4, SLC46A1, SLC4A1, SLC4A8, SLC5A12, SLC5A9, SLC6A15, SLC6A2, SLC6A4, SLC6A5, SLC7A2, SLC7A3, SLC7A4, SLC7A5, SLC7A8, SLC7A9, SLC8A3, SLCO2A1, SLCO4A1, SLCO5A1, SLIT2, SLITRK2, SLX1B, SMAD6, SMCO1, SMIM1, SMIM10L2A, SMIM24, SMLR1, SMPDL3A, SMTNL2, SNAI2, SNAPC3, SNCA, SNRNP25, SNRPD1, SNRPD2, SNRPD3, SNRPE, SNRPF, SNRPG, SNRPN, SOAT2, SOD3, SORBS1, SOST, SOX1, SOX17, SOX9, SP8, SPAG17, SPAG6, SPAG8, SPARC, SPATA17, SPATA20, SPI1, SPIC, SPINK8, SPMAP2, SPMIP11, SPMIP6, SPOCK3, SPON2, SPRED2, SPTA1, SPTLC3, SPTSSB, SQOR, SRARP, SRGAP1, SRGAP2, SRGAP2C, SRGN, SRP14, SRP9, SRSF12, SRSF7, SRY, SSB, SSTR3, SSU72L1, SSU72L2, SSU72L3, SSU72L6, SSX5, ST3GAL4, ST8SIA4, STAP1, STAP2, STING1, STK31, STMN1, STRADB, STS, SULF1, SUMO1, SUMO2, SUN3, SUSD2, SUSD3, SV2B, SVBP, SVEP1, SYCP1, SYDE1, SYNDIG1, SYNGR2, SYNGR4, SYT13, SYT8, TAC1, TACC1, TACR3, TACSTD2, TAFA3, TAL1, TANC2, TANGO2, TAP1, TAP2, TAS1R1, TBC1D7, TBCD, TBX10, TBX20, TBXAS1, TBXT, TCAF2, TCEA1, TCEA3, TCEAL1, TCEAL2, TCF19, TCF4, TCL1A, TCN2, TCP11X2, TEAD1, TECR, TECRL, TECTA, TEKT1, TENM4, TENT5B, TERF1, TESC, TEX19, TEX26, TF, TFCP2L1, TFF3, TFPI, TFPI2, TFRC, TGFBI, TGFBR2, TGM7, THPO, THY1, TIA1, TIE1, TIFA, TIGIT, TIMM23, TIMP1, TIMP3, TINCR, TJP3, TKTL1, TLCD4, TM4SF5, TM6SF2, TMA7, TMBIM1, TMC7, TMEFF1, TMEM100, TMEM119, TMEM123, TMEM129, TMEM141, TMEM178A, TMEM185A, TMEM190, TMEM191B, TMEM200C, TMEM252, TMEM258, TMEM37, TMEM40, TMEM52B, TMEM54, TMEM59, TMEM61, TMEM86A, TMEM88, TMEM98, TMIGD3, TMPRSS13, TMPRSS2, TMSB15A, TMSB4X, TMT1B, TNC, TNFAIP2, TNFAIP3, TNFRSF11B, TNFRSF19, TNFRSF1B, TNFRSF8, TNFSF10, TNIP3, TNNC1, TNNI2, TOMM5, TPBGL, TPI1, TPM1, TPRX1, TRABD2A, TRABD2B, TREM1, TREML2, TRIM25, TRIM34, TRIM42, TRIM51, TRIM64C, TRIM69, TRIM75, TRIM77, TRIM8, TRIM9, TRIML1, TRMT112, TRO, TRPC4, TRPT1, TRPV2, TSC22D3, TSPAN13, TSPAN15, TSPAN32, TSPAN6, TSR3, TSTD1, TTC24, TTC29, TTC39B, TTLL6, TTR, TUBA1B, TUBB1, TUBB2B, TXNDC17, TXNL4A, TYMP, TYROBP, UBAC1, UBASH3B, UBB, UBE2E2, UBE2QL1, UBE2T, UBTFL1, UBXN10, UCHL1, UCP2, UGP2, UGT2A1, ULK2, UNC5B, UPK2, UPK3A, UPK3B, UPP1, UQCC2, UQCR10, UQCRHL, UROS, USP28, USP44, UTF1, VASH2, VAT1L, VCAM1, VCAN, VCX, VEGFA, VENTX, VGLL1, VGLL3, VIL1, VIM, VMO1, VSIG10, VSIR, VSNL1, VSTM2A, VTN, VWA3B, VWA5A, VWA5B1, VWC2, VWF, WARS1, WAS, WDR25, WFIKKN2, WIPF1, WNT10B, WNT4, WNT6, WNT7B, WNT8B, XAF1, XAGE3, XK, YPEL3, ZBBX, ZCCHC24, ZDHHC15, ZEB2, ZFAND6, ZFHX3, ZFP36L1, ZG16, ZG16B, ZIC3, ZIM3, ZMYND10, ZNF280A, ZNF462, ZNF467, ZNF474, ZNF479, ZNF503, ZNF57, ZNF679, ZNF705A, ZNF705G, ZNF716, ZNF729, ZNF735, ZP2, ZPLD1, ZSCAN10, ZSCAN5B, ZSCAN5C
Column: 41592_2024_2493_MOESM5_ESM.xls-temp_human_mk_tsv-gene

Genes (414): ACVR1B, ADAM12, ADAMTS9, ADD2, ADD3, AFAP1L2, AGRN, AIF1L, ANAPC16, ANK3, ANXA3, ANXA7, ANXA9, APBB2, APOA1, APOA4, ARF5, ARL8B, ASAP2, ATG16L1, ATP1B1, ATP6V1B2, AUTS2, AXL, B4GALNT4, B4GALT4, BAMBI, BCL11A, BMP2, BMP4, BMP5, BNIP3L, BOC, BPNT1, BSG, BZW2, CA14, CADM1, CADPS2, CALU, CAMKV, CAMSAP3, CAPN1, CCDC80, CDC42SE1, CDH1, CDH11, CDH2, CDH3, CDKL1, CECR2, CEP63, CERS2, CFDP1, CHSY1, CKAP4, CLDN10, CNTN4, COL21A1, COL4A1, COL5A1, COL5A2, COL6A2, COL6A3, CPE, CPXM1, CRB2, CRB3, CREB3L1, CRIPTO, CRMP1, CSRP2, CTBP2, CTHRC1, CTNND1, CTSL, CUTA, CXCL12, CYP27A1, DAG1, DCAF5, DCLK1, DCN, DDAH2, DDB1, DDX25, DENND1C, DENND2C, DEPDC7, DLGAP3, DLX2, DLX3, DLX5, DND1, DNM2, DNMT3B, DOK4, DOT1L, DPF1, DPPA4, DPPA5, DRAXIN, DSP, DSTN, DYNLT1, ECE1, EDNRB, EFNA1, EGFLAM, EIF4EBP1, ELL, EMP3, ENO2, ENPP2, EPCAM, EPHA4, EPS15L1, ETFB, ETS1, ETV1, ETV4, EXT1, EZR, F2, FADS3, FAM114A1, FAM171A1, FBLN1, FBXO2, FGF4, FKBP10, FLRT3, FN1, FOXA2, FOXF1, FOXH1, FOXP1, FRZB, FSTL1, FUT8, FZD4, G3BP2, GABRP, GALNT1, GATA2, GATA3, GBX2, GCNT2, GDF3, GFPT2, GLS2, GLYCTK, GNG3, GPC3, GPC4, GPR19, GPRC5B, GPRC5C, GPX8, GRAMD2A, GRB7, HAND1, HAND2, HAPLN1, HDAC2, HEBP1, HELLS, HES1, HESX1, HEY1, HINT2, HLTF, HNF1B, HNF4A, HOMER2, HOXA10, HOXB6, HOXC4, HOXC6, HPN, HSP90B1, HSPA12A, HSPB8, HYI, ID1, ID2, IDH2, IFI16, IFI27L2, IGDCC3, IGF2BP2, IGF2R, IGFBP2, IGFBP3, IGFBP5, IHH, ILK, IPPK, ISL1, ITGA7, ITIH5, JARID2, JMJD1C, KAT7, KCNK1, KEL, KHDC3L, KIF1A, KIF5A, KIF5C, KRT19, LAD1, LEF1, LHFPL6, LIMK2, LIN28A, LITAF, LIX1, LMBRD1, LMCD1, LMNA, LRIG1, LRRN1, MAD2L2, MAGED1, MAGED2, MAP2K6, MARCKSL1, MCOLN3, MDK, MEIS2, MGST2, MICAL2, MKNK1, MLLT3, MPC2, MPZL2, MSH2, MSH6, MTCL1, MYBL2, MYH10, MYL4, MYL7, MYO1E, MYRF, NANOG, NEK2, NELL2, NNAT, NOSTRIN, NPC2, NPNT, NREP, NRP1, NRP2, NUDT4, OLFM2, OLFML3, OVOL1, P3H3, P4HA1, PABPC4, PARP1, PBX1, PCBD1, PCOLCE, PCSK5, PCYOX1, PDCD4, PDGFRA, PDPN, PDZD4, PDZK1, PFKFB3, PGM1, PGM2L1, PHC1, PIERCE1, PIEZO1, PIM2, PIMREG, PITX1, PITX2, PKP2, PLA2G12B, PLAAT3, PLCG1, PLCH1, PLD3, PLTP, PMF1, PMP22, PNRC1, POMT1, PPIB, PPIC, PPP1R35, PRDM1, PRDM14, PRKD1, PROS1, PRTG, PSD4, PSIP1, PSME1, PSORS1C2, PTK7, RAB25, RBKS, RCHY1, RCOR1, RNF7, RPL10, RRAGD, RSPO3, S100A10, SALL2, SAXO6, SCARB1, SCNN1A, SEMA3A, SEMA3D, SERPINB9, SERPINE2, SERPINH1, SERPINI1, SEZ6L2, SFRP2, SLC16A2, SLC1A6, SLC2A1, SLC39A10, SLC7A3, SMARCA1, SMTNL2, SNAPC1, SNRPN, SORL1, SOX17, SOX2, SOX9, SP5, SPARC, SPON1, SRPRA, SRPX, SSBP2, ST8SIA4, STC1, STRADB, SULF1, SYNGR1, TCEAL4, TCF21, TCF4, TDRD7, TEK, TERF1, TET2, TFAP2A, TFAP2B, TFEB, TGFB1I1, THYN1, TIMM17B, TINAGL1, TLCD4, TMEM135, TMEM205, TMEM54, TMEM59L, TMEM88, TMEM98, TMTC4, TMX4, TNC, TNNC1, TP53I3, TRIB2, TSTD1, TTR, TTYH1, TUBB2B, TWSG1, UCHL1, UPK2, USP28, USP44, VANGL1, VAT1L, VEPH1, VGLL1, VIL1, VIM, VRTN, VTCN1, WDR47, WFDC2, WLS, WNT11, WNT4, WNT6, WNT7A, WRAP73, YPEL3, ZC3H12A, ZEB2, ZIC2, ZIC3, ZNF462, ZNF503, ZSCAN10, ZYG11A
Column: 41592_2024_2493_MOESM6_ESM.xls-temp_mk_3S_conserved_list_tsv-gene

Paper: PMC11725501 (part 1 of 4)
